Source: Rummagene, which extracts columns of genes from supplementary tables. Genes are given as human symbols even where the study used another organism, and not in the table's order.

Genes (11): MAMLD1, F11, F9, F7, F3, F2, F12, F8, ATP5PF, F5, F10
Column: 12967_2025_6678_MOESM1_ESM.docx-0-Case_ID

Genes (10): SOX18, DYNC2H1, KAT6B, PKHD1, GNAI3, COL1A1, COL2A1, TFAP2A, L1CAM, FGFR3
Column: 12967_2025_6678_MOESM1_ESM.docx-0-Gene

Genes (12): COL1A1, ACE, ECEL1, SF3B4, PIEZO1, COL1A2, ARID1A, PLAA, NEB, DYNC2H1, NOTCH2, CRPPA
Column: 12967_2025_6678_MOESM1_ESM.docx-1-PIEZO1

Paper: PMC12168345
